Source: Rummagene, which extracts columns of genes from supplementary tables. Genes are given as human symbols even where the study used another organism, and not in the table's order.

Genes (10): CAT, GAPDH, HMOX1, IL17A, IL2, IL6, JAM2, LITAF, MUC2, SOD1
Column: fvets-06-00420.nxml--RNA_target
Caption: superoxide dismutase 1 (SOD1), zona occludens-1 (ZO1), junctional adhesion molecule-2 (JAM2), and mucin-2 (MUC2) (**Table 1**)  Primers used for qRT-PCRGAPDHIL-1βIL-2IL-6IL-8IL-17ALITAFCATHMOX1SOD1ZO1JAM2MUC2

Paper: PMC6888541
